Paper: PMC2753300
Gene lists read by software from the paper's tables and supplementary files (Rummagene). Names were converted to human gene symbols, whatever the organism studied; row order is not kept.

Column: v1.xml-Table_V-Unnamed_0
Genes (7): CCL2, CCL5, IL10, IL13, IL4, IL5, IL6
